Source: Rummagene, which extracts columns of genes from supplementary tables. Genes are given as human symbols even where the study used another organism, and not in the table's order.

Genes (7): CYP1A2, GSTM1, GSTP1, GSTT1, NAT2, NQO1, UGT1A1
Column: fnut-10-1204561.pdf-1-Gene_name

Paper: PMC10359317
